Paper: PMC11667781
Source: Rummagene, which extracts columns of genes from supplementary tables. Genes are given as human symbols even where the study used another organism, and not in the table's order.

Column: cbm-21-1078-s001.docx-0-Table_S1_Differential_expression_analysis_for_NK_cells_in_MPM_patients_vs_healthy_controls_HC_1
Genes (864): PRF1, CISD3, COX7C, FAM43A, CHD9, TMIGD2, ROMO1, RPL9, MBP, EBP, UNC50, C1orf162, MT-ATP6, MYO9B, RNF187, TTC1, H2AZ1, RRBP1, DDX39B, SETX, ERAP2, EPC1, SF3A1, RPL14, TBCD, TLK1, CNN2, LAG3, C1orf21, JAGN1, PTPN18, WASHC1, INTS6, CAPNS1, HDAC7, DCAF13, PARP14, HELZ, ECH1, HNRNPA2B1, UBTF, ATP5F1E, LPGAT1, TTC19, RPL12, JUNB, PRDM1, RPL28, EIF4A2, RPS2, MT2A, TFDP2, HIPK1, PFDN5, CCDC82, MT-ND4L, LUC7L3, NOP56, MT-ATP8, PRKCB, CYTH4, SSBP3, RASGRP2, PLAC8, CD96, POLR1H, HLA-DPA1, MLLT6, RPA2, PGP, BLOC1S1, CWC15, DNAJC21, SAMSN1, ITGA4, FNTA, C14orf119, MT-ND6, TMEM165, XBP1, KLF2, ATP5F1D, HNRNPH1, PRSS23, AMD1, STX4, LIMD2, CD74, DNASE2, SIPA1, CDC42, PRMT2, KRT10, ACTR2, HNRNPDL, LTB, UBE2M, RPL8, GNAI3, TIMM8B, GBP1, TRIM8, MRPL18, RASA3, FXYD5, CXCR4, SLC25A11, DNAJA1, HLA-DQA1, RPS27, FAM174C, APMAP, VPS37B, BCL7C, RPLP2, UBB, CRELD2, ARPC2, ADCY7, CTSC, ZNF276, NAA10, RPS19BP1, MLC1, ZNF32, KIR2DL4, SFPQ, H2AZ2, MBD2, NDUFB8, FAM89B, PNRC2, ISG20, MAZ, LPCAT1, CSK, FAM50A, LLGL2, BEX4, MIDN, HOXB2, PDE4B, SLC1A5, RPL6, BCL9L, LAMP1, ZRANB2, PRDM2, BRD7, CRIPT, RPL19, POLD4, CDK9, MINDY2, EIF4A1, COMMD3, TLN1, HNRNPU, CD99, AXIN1, TRA2A, CALM1, AKAP8L, RPL30, TYROBP, DDIT3, UBC, S1PR4, SCFD1, CRIP1, GK5, HDDC2, SDF2, PBRM1, HSD17B10, PMAIP1, KIR3DL1, GNB2, PDLIM2, WAS, RSRP1, FASLG, MIF, RPL34, STOM, PLP2, PSMB8, RPS26, CCNH, KDELR2, GIMAP7, ADAM10, ITGAL, SNRPE, C12orf75, KRT86, RAP2B, GNAI2, HLA-DQB1, CDK13, POLR2J, DDX17, CAPN15, DAZAP2, CLINT1, RPL17, ITGB2, MIB2, CHMP1A, NSMCE3, DHX36, FTH1, JAK1, BORCS6, SLC2A4RG, HNRNPD, TUBB4B, ATP5MG, RAMAC, MT-CO3, NIBAN1, RAB5C, ARID1B, PSMA7, RPS24, MRPL51, EIF3G, CCNL1, PTPRCAP, C12orf57, REST, RAB8A, PYCARD, NEU1, HNRNPA1, NOP10, HLA-DRB1, RAB11FIP1, DIP2A, ITGB1BP1, CD160, GBP2, CWC25, RPL35A, H1-10, NDUFC2, PLEKHF1, STK10, RPS11, POLR2H, GOLGA4, RASAL3, INPP4A, SYNGR1, PPP2R1A, SELPLG, CHMP2A, SAMD9, BID, HEXA, CYC1, ZNF683, RAC1, PSME1, CLTB, ARL14EP, PPP1R12A, NDUFAF8, GLRX, ABHD17A, MPHOSPH8, RPS19, SORL1, ATXN7L3B, PIP4K2A, ELF1, ZNF706, GSTO1, MT-CYB, CCT8, CLIC3, TMEM242, MLEC, TUBA1B, CMPK1, TBC1D10C, SLFN5, GZMM, RNF166, ACTR3, BTN3A2, CD226, RHOC, SAMD9L, ARID1A, RPL3, UBE2S, CEP78, HLA-DRA, MT-CO1, PLAAT2, BRI3, MYO1G, RPL39, CBLB, TGFB1, RAB8B, DDX5, VOPP1, ANKRD13D, PTPN4, PLEK, RPL15, CHMP4A, STARD3NL, RPS3, LMO4, SRSF7, NASP, DNAJC7, GPBP1, MAP7D1, SNAP29, ABI3, GTF2I, PABPN1, IER5, APOL6, BPTF, TSR3, LITAF, EIF5, CNOT4, ENY2, MAP4K1, SUGP2, LIME1, APLP2, LDHA, TNFAIP8, ZNF91, SRSF9, RGS19, PSIP1, UBE2Q2, IGFBP7, CCT3, RECQL, TBX21, HNRNPF, ID2, ZFP36, LFNG, MTIF3, CNBP, VKORC1, RPS25, ERGIC2, GRK2, CCNI, CSNK2A1, STXBP2, HLA-F, TMA7, NSD1, SNRPB, SRSF3, CD81, RPLP1, PCSK7, NDUFA11, SYTL3, CSNK1A1, MRPS11, RPS21, ASCL2, OST4, CYTIP, FDPS, CTDSP1, ARRDC3, ORMDL1, H2AC20, GATAD2A, CNPY2, STK17B, DUSP1, PREX1, HLA-DMA, FKBP2, FUS, IFITM3, PKM, CCDC88C, RORA, PIK3R1, FBXO6, PPIA, UBE2J2, RPL18A, TLE4, PCNA, TTC38, ANP32A, TTC14, KLF13, CWF19L2, ARF5, RPS28, C1orf122, SLAMF7, LGALS1, MZT2B, RPLP0, NDUFA3, RPS15, RNF169, LRPAP1, GNPTAB, SERTAD1, TLE5, UQCR11, DUSP4, DNM2, CCM2, CCND2, GNLY, URI1, PSMA1, EMG1, N4BP2L2, ARHGDIB, DRAP1, DPY30, RPS5, FHL3, NME3, CCL5, TAF10, YPEL3, UBE2F, THEMIS2, CXXC5, LSP1, FAU, COMMD7, ANKRD11, LBR, MT-CO2, SNF8, TSC22D3, MXD4, SLC2A3, GCHFR, FCER1G, RNF126, SLA2, CD69, NKG7, NUFIP2, CD3E, MTPN, BRD10, MAPK1IP1L, MMP23B, KRAS, RPL13A, ORAI1, CDC42SE1, EVI2B, TAGLN2, SOCS1, CCDC12, EEF2, SPAG7, HEBP2, RPL27A, CD47, TRAPPC10, JUND, ARL6IP1, RTN4, ARPC1B, ARPC5L, LAMTOR5, PRDX6, DGKZ, RCN2, GABARAPL1, RPL7L1, SRGN, LAPTM5, AKR1C3, CTR9, S100B, TMEM167A, ACTG1, USP7, PNISR, MRPS21, DUS1L, CDV3, ALOX5AP, PSMA2, PPM1G, CD38, ADH5, BIN1, ATP5PO, CHURC1, WDR45, FGFBP2, GPI, UBALD2, PRR13, ZEB2, ISG15, DBI, MAP2K3, S100A10, SDHAF2, AKT1, PRELID1, FCGR3A, GAPDH, RPL32, RPS7, H4C3, NOC2L, PYHIN1, CD2, CCDC85B, TAF7, PRR5, PFDN6, ADGRG1, SUCLG1, TSNAX, SDF2L1, SSBP4, AKAP17A, CCZ1, OXNAD1, SURF1, SSB, GABARAP, PURA, IL32, C19orf25, HLA-B, PIM2, TMEM248, KPNA4, TENT5A, NDUFS2, CYRIB, RPN1, ERBIN, TOMM7, DYNLL1, SH3BP5, RGS3, RPS8, JADE1, ZNF148, GLUL, EIF3A, GIMAP1, PCBP1, DOK2, NDUFA1, FAAP20, B2M, LEPROTL1, SRRM2, RPL7, TOMM5, EXOSC6, RIPOR2, NEDD8, CCDC28B, RPL11, PFN1, RSBN1L, RPL41, FES, SERPINB6, RPL4, FAM177A1, TXN2, PPP1R35, TUBA4A, ANXA5, PSMA6, PTPRA, VAMP2, ACTB, CD44, EMD, TMEM160, SARAF, YWHAZ, MT-ND5, CIRBP, KLRF1, ANTKMT, TOP1, WIPF1, METTL26, PPDPF, WIPI2, IGF2R, RPS13, MT-ND2, SCLT1, RALBP1, GNAS, FAM133B, BOD1L1, MTCH1, RPS10, RPL36A, ACAA2, COQ7, ZDHHC12, MT-ND4, ITGB1, ZFAND6, RBM3, DDIT4, PET100, ZBTB7A, CRYBG1, KRTCAP2, RPS29, GRK6, GLRX5, SH3BGRL3, EFHD2, SRP19, IL2RG, DAZAP1, ATP5MK, TPM4, PSMA4, MRPL22, EIF3B, CDKN2D, CD63, COMMD8, MARCKSL1, RPS12, ATF4, GZMA, AKIRIN2, FBXW5, AKR7A2, MACROH2A1, TGOLN2, ATP6V0E1, EEF1D, EPSTI1, IFITM1, YPEL1, TMEM259, TMBIM4, PITHD1, STUB1, CTDNEP1, DDX3X, TXNL4A, HLA-DPB1, TC2N, H3-3A, FNIP1, RAC2, CD37, RPS20, RPS27A, WAC, SMIM7, PTP4A2, DPM1, HCLS1, ARL4C, EIF6, RASGRP1, RPL23, SH2D2A, RPL29, LY6E, FAM53C, SPN, ATM, RAP1B, UTRN, SEPHS2, CX3CR1, CEBPD, CD300A, PPP1R10, ATP6V0C, PGK1, CHMP1B, LAIR1, PTEN, ATP5ME, RPL36, MYBL1, TRAPPC4, NDUFA9, SNRPD2, AK5, NME2, BAG1, RPL37, LYN, F2R, DEDD2, SLC38A2, AHSA1, KLRC3, PABPC1, DNAJC15, DIAPH1, GTF3C6, KLRB1, LLPH, ZFP36L2, PIK3IP1, WDR74, MYH9, EEF1A1, ABHD14A, CYBA, IL18RAP, MYL12A, TRAF3IP3, SYNGR2, SFT2D1, PLEKHA1, FOSB, GSN, PDCD7, CTSD, SPON2, CSNK2B, RAB5IF, RNASEH2C, SET, FMNL1, GZMK, PYCR2, PTPN6, CHCHD1, PKN1, GOLGB1, GNB1, TRIM56, HSP90AA1, RAMP1, SPOP, PLCB1, SNX3, NDUFB7, S1PR5, DDX46, HARS1, GZMB, BLOC1S4, BST2, ARPC4, ARPC5, CEMIP2, CD48, CD3D, ANKRD12, HNRNPAB, MRPL13, CD164, MGMT, MANF, RPL21, PSMB4, MACF1, MRPL20, SRSF5, CD52, NKTR, ATP5MC2, PRDX5, MDM4, BHLHE40, IRF1, RHOA, WDR82, CD247, COMMD4, PDCD2, CD55, NDUFA12, EMP3, MT-ND1, MAP2K2, TNFAIP3, ARFRP1, RPS15A, YY1, VIM, TUBA1A, CLTA, IL2RB, AAK1, RPS23, MYO1F, KLF6, GLS, TRIM52, SUN2, RGS1, KLF3, IFITM2, ALDOA, FKBP5, CSNK1G2, TNFSF12, CHST2, KANSL1, GADD45B, RASSF1, TNFRSF1A, TENT5C, QKI, SCML4, CCT5, SIRT7, PCBP2, SERF2, NFATC2IP, C1QBP, MAP3K8, PARP8, NCK1, PTGDR, CDK12, RPS4X, HLA-E, IQGAP2, RNPEPL1, BTG1, STX8, PSMB10, HAPSTR1, VASP, CTBP2, THUMPD1, TCF25, PTPN12, HLA-DRB5, RBM26, AREG, TOP2B, DENND2D, PNN
